Paper: PMC9357191 (part 13 of 28)
Source: Rummagene, which extracts columns of genes from supplementary tables. Genes are given as human symbols even where the study used another organism, and not in the table's order.

Column: cir-22-0040_supplementary_tables_s1-s7_suppst1-7.xlsx-Supplementary_Table_S3-Unnamed_87
Caption: Click here for additional data file
Genes (510): PDX1, EBI3, UHRF1, H4C9, GPI, GLT8D1, ADARB1, SNX7, CNR2, TXK, PRKCA, SYN1, FNIP1, SH3BP2, TBCD, SPCS3, WASHC4, PBK, MCUB, ADGRB2, RALGPS2, SAMSN1, TMEM37, CDC14B, XRN2, FARSB, PANX1, ILF2, TTC7B, CD99, SLC66A3, MCM2, AGER, APLP2, CCNE2, HES1, LTK, ZNF808, GADD45B, B4GALT7, EID2, PDF, CIMIP5, SMIM19, NDUFA13, PNRC1, NLRX1, MIB1, TLNRD1, CD38, GALK1, AP1B1, PFDN2, MRPL43, CPEB2, NDUFC1, CUL1, BCAT1, BNIP2, PGK1, CYP4F3, ARL15, LXN, TMEM139, UBN1, SIDT1, FMR1, ARL6IP5, HIP1R, CACNA2D4, SMARCD2, MTA3, GBP4, S100A4, CAPRIN1, PARP8, SIX4, IKZF2, GABARAPL2, FAM151A, RAB2A, CD160, BDKRB1, MFGE8, SPIDR, CMSS1, CDON, RELB, TENT5A, METTL9, CEP170, SLC20A2, SHFL, APOF, VPS50, TMEM123, SRP68, PSMA6, AZI2, NPM3, APP, SNX2, PEX5L, GRAMD2B, PALD1, TMEM121, GOT2, FASLG, KDM5A, TLL1, RWDD1, SLC12A7, RAPGEF5, SLC4A11, TMEM80, TCP11L2, NDUFV2, LPIN1, FCER2, CDC20, WIPI2, CENPF, SH3GL1, PLPP5, EXOC6, SRXN1, PEA15, CLIC4, TRMT10C, PCNA, PDE12, DEF8, MYO18A, SRGN, FAM114A2, DDX19B, NHSL2, RCN3, CARM1, BLOC1S4, GAL3ST4, KREMEN2, ANKRD10, TAF11, TP53I11, IL21, GALNT9, CEND1, UBE2E1, SEC31B, B4GALT5, GLIS1, LDLRAP1, MAMDC2, PKD1, NFIX, FPGT, AMD1, E2F8, CFP, SPAG7, TTC39C, RPL23, MID1, LAMTOR5, EIF2AK4, UST, KIF18B, EHBP1L1, LAX1, UCHL3, DDA1, GEMIN6, WDR13, ZNRF1, MKNK2, RIOX2, ADAMTS9, AQP9, SMC2, DMPK, MLLT3, ELL2, HSPB2, WASF2, HLA-DQB1, RAP1GAP2, ARMCX2, COL18A1, JUNB, GSC, GLP2R, FOXO4, CSMD3, DPP4, TOM1L2, SYTL3, CLEC2D, HNRNPLL, TBC1D15, PDE6G, SLC30A5, IKZF3, ACVR1, SLC4A7, SLC25A53, EMP1, ARID1B, ALDH1A3, SEMA4A, ANKRD33B, FYCO1, ADAR, LEF1, YIF1A, RFLNA, KIF20A, ASB2, PHPT1, FUT3, GDF3, GSTZ1, TRIM32, RASGEF1B, BTD, ENC1, EIF5A2, DAAM2, ALG14, ARID5B, PCYT1A, CD22, MPP3, CADPS, KBTBD4, EIF3K, AKR7A2, C1QTNF12, SMCO4, ORM1, DUSP12, RPS6KA5, ITGA3, UNG, TUBG1, TRIR, C19orf38, ZNF655, TMEM167A, NUDT21, GRB2, TTC3, SLC7A1, KANK1, TATDN2, SYNGR2, ST3GAL2, NXF1, PAWR, CDC34, ANTXR2, PSIP1, GFPT1, BZW2, TESPA1, UBALD2, LSM2, PHACTR4, POMC, TMEM60, MRPL18, MAPK1IP1L, SNRPD3, PHC2, ABCF3, PTPRK, TSR1, CDYL, GRM3, KCTD9, TKT, PRKCSH, IRF4, TCP11L1, RPL13, POLR2F, CPNE1, FGF14, LHCGR, CFAP210, NIBAN1, HK2, HIP1, PIK3CD, NPC2, SCPEP1, SLC35A5, MDFIC, NLRC5, ZNF367, MAP1LC3B, DNAJA4, CLGN, KHSRP, GATD1, GALNT11, RPS9, SEC22B, LGALS3BP, VPS9D1, SNRPB2, PEX1, LAT2, HLA-A, MMP23B, ADD1, ACSL3, DHX40, KCNK6, CTSC, RP9, IRF6, SWAP70, CD93, MT1F, SUCLG2, LMNB1, IFIT3, DERL2, HHIPL2, EXO5, TUBAL3, HNRNPA3, TMEM263, PHAX, STARD3, EXD1, IL2RA, VANGL2, KDR, GFI1, MX1, MS4A1, PLSCR1, DBH, VAMP5, CDK19, SLC25A38, MAP2, PPP1R13B, SLC25A17, ABTB3, TXNDC5, JAM3, PTPRM, MDN1, MRPL39, MCL1, SOCS1, GPR78, ZNRF2, MARK2, EVC, CBFA2T3, MPP4, TMEM255A, PGAM1, BSDC1, CIMIP1, LRRC34, F2RL1, WDR59, RAMAC, ASPSCR1, PPOX, BATF, PLK2, ECHDC2, STAT4, CTNS, CYFIP1, ABHD5, PPIF, CX3CR1, DDX3Y, SLC1A3, KLRG1, RGL1, CHML, CMKLR1, MCUR1, GLS, DNTT, CCDC97, HPCAL1, OCIAD2, SAV1, DYSF, PPP4R1, PAK1, CHRNB1, ATP5ME, UBA2, HJURP, CATSPERD, ITGB1, ACTR1B, IRAK3, SLC4A8, TGFBR2, EIF1, PCTP, NDEL1, PDRG1, HNRNPU, TANC2, AK3, FOXN2, TIMP2, QTRT1, TLR6, LEMD1, APOBEC3C, POGLUT3, ENTREP3, RBCK1, SPARCL1, BCL6, PSMF1, STK39, DENND2A, SDF2L1, FICD, SUCO, RPS7, TSPAN31, SS18, USP4, ACTN2, POLR3GL, METRN, SNRPD1, IL10, KNSTRN, NAB1, SCN8A, KCNJ8, NCOR2, CCNE1, CNDP2, EML4, ARHGAP9, PDK1, OSM, GPR84, ANKRD13C, SFR1, BRI3, PNPLA7, SYPL1, SORBS1, CAMK2N1, ITGB7, DYDC2, ATP6V1E1, DRC1, NCF2, ISX, SLC25A26, DOK1, CDK1, SMPDL3A, ANO10, NFKB2, MAP4K4, PSME2, CKS1B, HLA-G, SPTBN2, ECRG4, NKG7, NPC1, LYL1, ZSCAN26, F2RL3, PAX9, NR4A1, MICA, HPGDS, TOPBP1, HCK, SF3B2, PITPNM1, ARF6, TRIM27, TGFBR3, HLA-DMB, OSBPL5, SLC47A1, PDPN, CSF2, H3-3B, NDUFAF5, SPTB, ENG, FCGR2B, BBLN, ACKR3, AHI1, BTRC

Column: cir-22-0040_supplementary_tables_s1-s7_suppst1-7.xlsx-Supplementary_Table_S3-Unnamed_88
Caption: Click here for additional data file
Genes (504): ISCU, PDK1, SCNN1B, ACAA2, ABCA9, HCFC1R1, NDUFB11, MLKL, DCLK1, ESRP2, PMP2, KDF1, PNP, OLFML3, ARL6, DPAGT1, CEP170B, INHBA, NEURL2, PSMD13, VKORC1, PRELID1, APAF1, STARD9, DCP1A, PTGR2, ZBTB20, RADIL, VRK2, YPEL2, SF3A3, HAS3, INSL6, ITGB5, REL, TMEM108, ASAP2, PIM2, ANXA3, UBASH3B, GNPTG, MUSK, SEL1L3, SVEP1, CNTN1, ATP5PO, SIPA1L3, BACE1, FAR1, LONP1, SLCO3A1, TMED3, RENBP, GPX6, RNF144A, NCEH1, KDM7A, CD27, KHDRBS1, ATXN3, AURKA, PCLO, CORO1A, POGLUT2, IL10RA, DTX2, DRP2, RAPGEF4, SNRNP35, MND1, ARFGAP3, RNF141, SIRT2, SETDB1, WDR43, SLC25A17, TRAPPC3, COLQ, TACC3, ITSN1, GAB3, SQLE, CD86, IL1RN, TNFSF14, SFMBT1, PNPLA7, BATF, EBNA1BP2, PRKRA, C11orf21, TMBIM1, PDXK, OPN1SW, LTB4R, HMGA1, CANX, NFIL3, RYR2, CD1B, PIP4K2A, SLFN13, MCTP2, CD300LF, CENPN, TRIM25, LMBR1L, ITGAL, DOCK5, CTNNA1, SNX18, FKBP11, PLPP4, MYLK4, TRIM44, MED20, TUBB, MOCOS, TAF4, RGS1, FAM117B, TGS1, SRP68, MAPK8, USP22, EBF4, ACTN1, GLG1, HAMP, GLIS1, MRPL27, F2RL1, GALE, KCNV2, COPS5, RPL32, BSCL2, GALNT11, DUSP6, ZMYM5, IFNGR2, MBTPS1, JAML, NIPAL1, VIPAS39, LRRN4, TRAPPC12, HDAC6, ATF2, GDPGP1, SH2D3C, TNF, IFIT1B, HIVEP3, PHF7, SERPINC1, BCAS4, MAPK9, RARS1, PTGES, BCL6, ARID3B, SPMAP2, GPBP1, HNRNPK, SACK1D, P2RY10, DHRS3, CYP2A7, CCM2, HOXA5, SPOUT1, SCARA3, POLR2F, TLR4, ADCY9, VMA22, CD2BP2, CBX8, SERTAD3, CH25H, ATAD5, CD109, DDX17, ADAMTS14, SENP8, INPP1, NECTIN2, ANKH, DCTN5, SLC16A7, SCAMP3, H4C4, MSANTD2, CDC5L, CHRDL1, CCNB1IP1, COPS8, FBXL12, HMGB3, CCDC180, SLC15A2, GNS, CLIC3, TSC22D4, SMARCD1, IFIT3, SEC14L4, RXRA, SLC31A1, SIDT2, LOC728392, HYAL2, CKS1B, PRKACB, GRHPR, ACP6, LAIR1, ENO3, PEDS1, CACNB1, CLDND1, ZNF513, TMEM52B, S100A13, CDKN3, AKIP1, ABHD14A, SOCS3, GINM1, AGER, LSM12, HYCC1, SPICE1, SERPINE1, FOXJ2, FH, KDM5A, CASP4, ZDHHC17, TNFRSF1B, LGR6, WDTC1, PLEKHM1, MUC1, FAM13B, RNF145, MRPS31, CDK2AP2, PSMB10, EHBP1L1, LRRC52, MRFAP1L1, WDR76, SERPINB9, CD9, RAMP1, IL4R, FAS, HLA-F, EIPR1, EIF4A1, SLC3A2, PHACTR2, ZFP57, ALG2, TMEM41B, FRMD4A, PRMT2IP, TBX21, TTC19, PPM1J, FABP1, VPS18, CCNF, LIPG, TMEM50B, KPLCE, CHIC2, IL2, YPEL5, FAHD2A, CCR5, CHST12, NUDT5, VMAC, PDGFB, HIF1A, DDX31, HAUS5, LDB1, TNKS, PDGFRA, MCUB, KLK6, PDE9A, CAD, ABCC8, CHRNB2, TRD, SAMD9L, NBEA, ERI3, POU2AF1, ENPP4, MTERF2, DUSP7, NHERF2, HPF1, FEM1A, NCAPH, HRK, PGRMC1, VSIR, UBA3, ICAM4, GNAS, AP3M2, RASA4, BZW2, UTS2B, TULP3, SLC4A7, SUPV3L1, KLHL27, ZCCHC10, ARHGAP25, RBMX2, UGGT1, CMAS, LIPC, S100A8, TLX2, FBXL8, TP53INP2, BNIP1, IFI27, NDUFS6, NUDC, HLA-DOA, ANKRD44, MYOM3, TMEM213, SEMA4A, NR1H3, HLX, SLFN12, FCGR2A, TCF7, CAMKK2, IFI35, FAM184A, KCTD9, UBE2J2, ZNF638, PAPPA, MSANTD1, SELENOT, GSAP, ITGAV, PLK1, SPINK4, RASA1, SAPCD2, VRK3, BIN1, LCE1F, LARP7, FBXW2, TMEM65, NCF1, RPL13, RAPGEF3, ANXA1, LRRC8A, CTSS, PLCXD2, YES1, SYNRG, CYB5A, SYT11, CRYBB2, CDON, FCGR1A, SELL, PAQR8, E2F1, NFE2L2, RBM43, CSF2RA, ZBTB3, GJA1, TBC1D2B, CCPG1, ZNF22, EPHA1, CABLES1, PLPP3, BLMH, HPSE, TCEA2, ADAM8, SIAH2, CACNB3, KRT77, PSMD7, EIF5, ADAR, CNR2, DTX1, TRIM47, IL6ST, IGFBP4, ZNF362, DYNLT3, PIGS, PTCH1, PELI1, DGKH, LDAF1, CDK4, PTPRK, ECM1, UTP6, DNA2, NAA38, CISD1, TRPM2, TBX10, DOK2, CAPNS1, HK2, RS1, CD226, REPS1, RNASEH2B, GPR17, TVP23A, ADM, ANXA7, PGR, EDDM3B, LCMT1, SUV39H1, KIF17, CCDC62, OSBPL9, RHOF, TRIB2, CRYBG3, BAAT, CIPC, PML, MRPL16, MCMBP, P4HB, GPR34, TLR7, VIPR1, IFITM2, ESPL1, LYPD6B, EIF4A3, CUTA, RELCH, STX5, RPS18, ACOT11, RGS10, NLE1, ORC4, SLC7A5, MAPK4, FANCM, LARS1, VPS39, TREM1, PSENEN, GPR83, ACTG2, QDPR, IL5RA, EAF2, SYNJ2, GPAA1, PTCD2, CNBD2, CD40LG, COMMD2, MRPL12, RAPGEF1, GZMA, ERGIC1, PKM, TIPE1, CXCL3, COLGALT1, INPP5K, CCT5, GZMK, TACC2, CCL13, POLG, SDF4

Column: cir-22-0040_supplementary_tables_s1-s7_suppst1-7.xlsx-Supplementary_Table_S3-Unnamed_89
Caption: Click here for additional data file
Genes (499): CSRNP1, SMARCE1, LAGE3, POLR3E, RHOV, NECTIN2, PDE3B, MRPL11, CC2D1A, ZDHHC14, SNAI2, NXPE2, DEGS1, USP15, LGALS3, NPR3, RTN4RL1, RAB31, PRAM1, RHEB, GAD1, SSR3, MCM6, HDAC5, ANKRD17, TXNRD3, LPAR6, JAKMIP2, RFX2, SPRY2, CLEC6A, SELENOP, CLPS, CHM, DGKH, CORO2A, CCL5, IDI1, TPI1, TGFB1, PFAS, RAD51B, CDCA7, ITGAM, ANKRD54, SLC25A22, TWSG1, PPARD, MORF4L1, DGLUCY, DBI, TREML2, DNMT1, TBC1D23, TLR4, TCF7, NDUFB10, PTGIR, EPPK1, PLEKHH1, RNASE4, NUP54, CARS1, VPS41, NRBF2, SYTL4, CHN2, MAP3K14, IRF7, TULP4, SLAIN1, POLD2, ZNF512B, WEE1, SYDE1, SET, UBA7, LSM7, FAM110C, TLR7, OTUB2, LIPK, ARHGEF18, CPOX, JUN, ARL4C, LRRC37B, PPIE, GREM2, CD93, E2F6, MMP14, KLHL34, CADM3, MYBL1, TTC3, F2R, WBP1L, KCNH3, MYH10, SLC7A13, BMAL1, PARD6G, SDF4, TMC4, SLC19A2, ZNF239, TK1, UBE2O, KHDC4, CALB1, KCNK1, IL1RN, RNF26, IFIT1, PSMA2, CENPF, TENT5C, NAA16, LSP1, STK4, FILIP1, MAPRE2, COL5A3, AUP1, DTX2, NAGA, FAM161A, CRYBG2, PIF1, CAPN8, IGF1R, RABGGTB, ZNF521, PAGR1, IL18RAP, SLC30A1, TACC3, IFT57, ABCA6, EFR3A, PDHX, MTX2, TUFT1, ATG101, GPR4, LHPP, IL16, S100A10, HNRNPH2, MARVELD1, MEIG1, STAT2, A1BG, ALKBH7, SSB, SDHC, BICD2, RIF1, FCGRT, PARP15, LATS1, ZNF326, GCM2, CXCL16, ADAM19, MEF2C, DFFA, ALDH18A1, NNT, EGFR, SETD6, MAPK14, LAMTOR3, STAT5B, PPM1K, FAM168A, AXIN1, APOBEC1, TRAF1, ELL, BRAF, RHOQ, NDST2, RBM34, USP18, RRAS2, INPPL1, NABP1, EXOC3, ABCD2, TXN, HCFC1R1, CBFA2T2, ADCY6, ABCD1, C9orf72, MYBL2, ZBTB32, STYXL1, TNFAIP1, CHMP5, TNFRSF12A, BCAR3, MCL1, RPL36A, SIGIRR, STX18, NEUROG3, TCEAL9, ALOXE3, SOX21, GAB2, ZNF691, ADAMTS6, CX3CR1, SLC18B1, HLA-DQA1, INVS, FECH, OCM2, SLC5A6, PTGS2, VILL, POU4F3, COX5B, CCT2, MBOAT7, SLC8A1, ANAPC15, IFNGR1, TAPT1, ATP1B1, DALRD3, P2RX5, SMAD5, MAFK, HNRNPA2B1, ANXA2, GOT1, SMO, PHF21A, KCTD3, TEX9, PRKCB, PELI2, SGCA, VAX1, TUBA8, ATXN7L1, PRSS12, FANCI, SALL2, OST4, ABLIM2, SLC43A1, LSS, NEK1, ERCC2, CSTA, SGK1, PDK1, MYL5, ALDH1A2, CD48, CD40, SLCO3A1, PPP2R3C, MTUS2, SPICE1, FAM117A, TFDP1, NENF, IL18R1, PHACTR4, RBX1, ORC6, HASPIN, CD1A, GUCD1, DNAJB2, TSLIG3A, NRBP1, CDKN1B, EFHD2, NUCB2, ZC3H12C, LAMTOR2, PPHLN1, GGPS1, LARS1, EPHA4, SAR1B, ZNF318, CCRL2, FJX1, NTAQ1, NUDT4, MRPL12, MGST1, CLSPN, SLC39A4, CLDN12, ALKBH5, ATOSB, TLR2, RFLNB, TNFRSF1B, JUND, EIF4H, C12orf75, NCF1, ATP5MC2, C2CD4B, C6orf120, SIM2, CEBPA, SLC24A1, NAA11, RYR1, PAM16, SNTB1, CTDSP2, CD96, PRMT2, ADI1, HPGD, COASY, DDIT4, CD7, LDLRAP1, ANKRD30B, TEAD1, MCM2, CCDC77, DMTF1, RANBP1, OAS1, EAF2, ZNF280B, NCMAP, CD46, MRPL1, GLO1, MKRN2, QPCT, PRKD2, EEF1D, TMEM63A, ZNRF1, PRKG2, HSPBP1, MOG, PRR5L, MCMBP, IRF1, RIPOR2, MS4A6A, SGMS1, GABARAPL2, S1PR1, MLKL, HSD11B1, XKRX, PTH, JARID2, EDN1, SLC35F2, NDUFA5, CAPZB, SREBF2, POF1B, CPLANE1, PTPN3, GNL3, RORA, KLHL2, ADAMTS10, KLF3, TALDO1, ITGB2, TSPAN31, BNIP1, ANXA5, PAPOLA, SMG8, SYNGR2, GAL3ST4, JRK, TSSK4, RAB27A, RPRD1B, WLS, MTRES1, MRPL44, ALS2, CHD9, HAUS5, GLS, MAST3, POLG, PGRMC1, MRPS17, FAM114A2, FBXO43, PTPN6, CCR10, CCDC15, ORAI1, ABLIM1, B2M, B3GAT3, TENT5A, CNKSR3, MIS18BP1, SLC33A2, ELMO1, SIK3, DPT, INIP, FKBP2, GAPDHS, TYMS, ANXA4, INSYN2B, ZBTB25, NRXN3, PGAP1, TYSND1, CYP2D6, TRIM5, SRM, NCF2, TMEM259, TBC1D9B, GCH1, MYLIP, GNAQ, NR2F6, TLE6, JKAMP, AKIP1, TSC1, DHCR7, LIMD1, CYBB, TMEM97, EDAR, NR4A3, CSTB, MSL2, CD99L2, MACF1, GOLGA2, PPP4R3B, FBXO32, PIGA, VANGL2, EML5, HIVEP1, IFT25, ENTREP1, CYP2R1, RPS4Y2, PPFIA3, COXFA4, DPH5, GALNT11, C6orf89, RARG, CCN2, TMEM263, HPCAL1, CCNB2, DDX10, SSR2, SNRPA1, GRWD1, VPS26C, AGPAT2, ABCG1, IRF6, ELMOD2, HDC, KCTD12, CD68, HSD17B7, CLN3, LPAR3, TMEM31, SDHB, LACTB2, LIG1, SLC66A1, CAP2, SCARA5, SLC25A13, FZD6, JOSD1

Column: cir-22-0040_supplementary_tables_s1-s7_suppst1-7.xlsx-Supplementary_Table_S3-Unnamed_90
Caption: Click here for additional data file
Genes (508): DBNL, MAP1LC3A, JDP2, AXL, VAT1, HIPK2, FLNB, TAMM41, DNM1L, GPR65, NXF1, FIGNL1, KLHL17, PRKAG2, GUCY1A1, FAM161A, CYTH3, EPCAM, MBTD1, EIF4B, PHYHD1, RNF181, ATM, PTPN12, SNUPN, GAB3, SIRAL1, CDKN1A, TEX264, HSPB7, PMAIP1, PIGY, TGIF1, MAP3K14, DUSP12, TIMM23, BMP2K, KLF8, SLC22A25, ZNF862, SOX18, RPL22, IFIT1B, TP53BP1, HS3ST3A1, SEC61G, ATP6V1G1, FGFR1OP2, AP1S2, POR, XCR1, NMUR2, HDIP1, COX7A1, KCNJ15, PLCB4, LYSMD1, SIX1, SSBP2, AK2, KRT7, COX4I1, REEP4, GIMAP7, SRL, HOOK3, SOCS2, WFS1, HMOX1, ITGAM, JPH1, TXN, RTCB, PML, SGMS1, SGCZ, GEMIN6, KIZ, OCIAD1, SLC44A1, SNTB2, GALR3, HCK, FBXW4, ZC3HAV1, TGM1, IL1B, TULP3, STAT4, IFNA7, CDK1, RPL14, MTERF2, KLRK1, PAQR7, RPL30, ART3, SGK1, CCDC28B, ATP8B4, GET3, VKORC1, IMPDH1, TAPT1, LILRB1, GALNT6, CHMP1B, TPX2, SNX10, KTI12, PI4KB, RNASEH2B, PPP3CB, SCARB1, RYR3, AXIN2, SLC35F2, CD160, SUGP2, GOT2, ACTN4, RAB11FIP1, INO80E, EMP2, SMU1, ARMCX2, RAB33A, SLITRK2, TK1, IFT25, GNB4, IQGAP2, DIS3, TMEM100, CIT, SLC12A7, SH3BP2, TMEM126B, RHBDL2, GTF3C3, RAB27B, PHF1, ARHGEF12, GPR18, GRSF1, JCAD, NDN, ATP11A, SS18, FARSA, SLX4IP, DNAH17, CASP4, GLDC, FHIP2A, PTRHD1, NEBL, DNAJB2, TMED3, NFIC, RPS6KB1, CHIC1, MCTP1, CLNK, CDPF1, ASIP, TNFRSF1B, ATP8A2, CCDC134, FASN, RAB29, EBF1, CASP7, TIPIN, ITGA4, XPNPEP1, PFKM, MAP2, MZB1, IL23A, PHF2, SLC30A4, SCO1, CDK6, ENTPD1, ACSL3, MGAT4B, ASH1L, NIP7, ARHGEF11, GNRHR, IL6ST, SASH1, GNG4, CEP152, HOGA1, RHBG, NAT1, GINM1, RAB17, ELMO2, AIMP2, MAPRE1, GBP2, UNC5C, BAG3, IRAG2, SUCO, PSME2, RNF187, KIF1B, MECR, DSTN, TRIB1, DENND4B, ADGRG6, CST7, MAP4K5, ADAD2, ZBTB32, BCL2L13, SNX6, SLC71A1, CCDC152, ARSB, PPCS, LDB2, ALOX15B, MORN4, APH1B, DUSP15, PRELID2, UGCG, SUZ12, HBB, GRPEL1, ARAP2, RDH5, SDHB, NCOR1, PRKD3, ZSWIM4, EGR2, RCHY1, MID1, RBL1, NEU2, PPARGC1A, SPPL2B, CHST13, TACC3, PTPN2, ADAMTS10, JADE2, TTLL8, CEP170, EIF4A1, ADSS1, SLC39A11, ADPRM, RER1, NUCKS1, DENND1B, PINK1, KCNK15, CHCHD10, ZNF682, GPR137B, PLRG1, ARV1, MRPS21, COQ3, CPN1, SH2B3, LDHA, KICS2, WIPF1, DOCK2, ZNF850, ZNF746, ZNHIT2, PTTG1, DTL, SMG9, CHTF18, HELLS, ADCY2, TMPRSS11A, ADAM15, PELI1, GPX3, GOLM1, CARMIL2, MRPL18, PGAP3, NAGS, CDH17, TMEM243, KLRC2, UBE2E2, PLEKHA1, TMEM106B, DNAJC3, CAP1, EDEM1, MRPS28, HLA-DRA, PASK, PPP1R14A, PURG, DIPK1A, PIK3CD, MYH6, HLA-E, FBXL5, ZC3H14, DNAJC28, FANCA, RPL35, ZFP36L2, F2RL3, RRS1, ASNSD1, GSTM1, AMIGO2, STX12, GGCT, RREB1, APRT, STAU2, MTX2, BAG1, PRKCA, AIFM2, PLAC8, ERH, CLDN12, TNNI1, GARIN4, APTX, RABAC1, JAK3, TNFSF14, PLTP, ULK2, SSTR2, ICAM5, TARP, EVI5L, FHDC1, HOPX, LPP, KCTD12, PDGFA, TMEM87A, INTS14, SMAD5, ABCB10, SLC39A2, KLRD1, RNH1, SGO1, SAT1, THEMIS2, PRF1, GPR183, NFE2L1, MFGE8, NDUFA7, BBC3, RNF138, SNAP29, SLC39A14, ARHGAP31, PITHD1, FOXN3, RNF24, SOX3, TMEM123, NOL7, NRTN, CMTR1, C8orf58, SOS2, UBE2W, PFDN1, SLAMF7, GCHFR, KCNK1, IL10RB, NR2F6, VPS26A, MAP3K3, FXYD5, UBE2T, KNTC1, ST13, LIAT1, APOC2, JMJD6, GSTZ1, MKKS, UVSSA, ALDH18A1, NEU1, EPS8L1, MCM3, BICDL1, DNM2, PTBP2, CTBP2, VMA21, MTHFR, SSNA1, STRN4, TP53INP1, YTHDF2, GIT1, IRX5, TMEM71, ZCRB1, DDIAS, ESYT1, PARP11, TRAK1, DHPS, RASSF1, IL27RA, CYP2A13, PILRA, NDRG1, EDARADD, FXN, MXD1, CNKSR3, VDR, CD33, TSEN15, MCTP2, RAB33B, ANKRD46, CTSW, TRIM25, CD8B, MDFIC, C15orf40, KDELR3, CLK3, CPEB1, TRIP13, PPIE, CALHM6, FUT2, BMPR2, MLLT10, ABLIM1, GMFG, SOCS1, IL2RB, ACOT9, NTPCR, IFI27L2, MPHOSPH6, VCAN, ARFGAP1, CBFA2T2, CENPF, ABCG1, E2F5, RHOH, TMEM43, PRKCQ, PLSCR1, N4BP2, F8, PIEZO1, COL6A1, TMPRSS4, GPR6, SFMBT2, ZNHIT1, BUB3, AKR1A1, FRMD4B, KIAA1143, DLG3, RHOBTB1, INPP5K, PSD, CEP89, PTPN6, ARF6, CRTC3, CAPZA2, EIF5, WDR11, MOS, PPP1R14B, SERTAD2, DYM, SLC49A4, SYT11, KATNIP, HSPA13, PSME1, ABCA2, KDM6B, RAMP1

Column: cir-22-0040_supplementary_tables_s1-s7_suppst1-7.xlsx-Supplementary_Table_S3-Unnamed_91
Caption: Click here for additional data file
Genes (501): AKAP1, ATP1A1, WIZ, MIA2, KLRD1, SPATC1, MRPS18B, UPF3B, OSBP, DTYMK, KDELR1, PHACTR4, RGS10, NDRG1, C5orf34, TRAF1, TOP2B, AMY2A, RNASEH2B, LRIG1, GLIS3, MECP2, RNF7, GALNT3, SAR1A, SLC35A1, PIM1, PRDM4, KRT10, IGSF3, PAN3, UEVLD, RAB24, MRPL11, SLC28A2, ASNSD1, NSD1, PEX16, XRCC3, RFC4, SLC48A1, CENPC, MRPL36, RPL10, OGFRL1, BRCA1, ZAP70, SCPEP1, TBL1XR1, AURKAIP1, AVP, RNF216, GUCY1A1, IKZF5, TINF2, EHMT2, LEPROTL1, NCS1, TUT7, PRDX6, RANBP9, BMP10, ADNP, DENND10, AHNAK, LMNB1, UBE2L6, GZMA, KLF10, PLCL2, DHRS7B, TPD52, STMN1, PLSCR4, APBA2, MRPL21, BTG1, TMED3, TCFL5, CLIC1, PRKACA, USP24, SAMHD1, CCDC85A, MED22, SCX, TNS3, TMBIM1, SEC63, IL19, VIM, CRTC3, ICOSLG, PARP1, SLC6A6, CORO2B, MYO18A, ZFAND2A, HES2, NPM3, SLCO3A1, GNA14, CCL5, PIPOX, MCOLN2, MITF, SNN, CYRIA, CD79B, TCN2, DOHH, SSX2IP, ANGPTL2, HJV, ATP5PB, LYAR, GTPBP2, ALKBH5, GPR132, SEC11C, KIF18B, RASGEF1A, DSCAM, DDI2, SPTY2D1, C2, TACC1, BPIFB2, POGLUT1, VCAM1, HTATIP2, H3-3B, MOV10, METTL9, IFIT1B, DIS3L, GCLC, TMC6, SMPDL3A, SP110, ERG28, WBP2, FZD2, ZNF646, RASA3, HNRNPL, AK2, VPS8, NUDT4, KIAA1217, NNT, RGS2, EMC10, ZFP62, BBS4, ARRB2, TEX38, PCDHA12, GPN2, LMBR1L, KIF2C, ABAT, ADM, LAGE3, IL13, CIPC, CKAP4, CENPA, QPCT, JUNB, XRCC6, NFKB2, TSHZ2, SBF2, PCTP, CSF1R, CD99, SLC35D2, SMPD2, MAN1C1, ALYREF, IFI30, ZZEF1, C5orf24, TGM2, CRY2, TAT, FLOT1, ART5, TEPSIN, GNAT1, NFKBIA, GNG3, SLC50A1, TUBGCP3, FAM217B, FBXO32, PLEKHA6, PPIL1, TRIM5, EZH2, NUP214, MTRR, VSTM4, MLLT6, PIM2, ACAA1, STAP2, KMT2A, SPACA1, PTAFR, CD5, USP37, CMC1, ANKH, BMP2K, IRF6, GUSB, MRPL41, LRPPRC, RRM2, DNAJC15, ABCD4, FOXO1, CHD1, SLC16A5, TNKS2, DAPK2, P2RY14, EXO1, DNAJC28, TBX21, ASL, SF3A3, ATP6V0B, SAMD9L, FECH, ITGBL1, SSPN, SNX16, POLM, ECSCR, JAK2, ARL3, PURB, ATP6V0E1, TIMP3, DUSP18, PLEKHM1, SNX5, LACC1, KRT75, RIMS3, GLUL, CCDC42, PKD2, ZFPM2, HIPK2, ADD1, TOP1MT, LRWD1, ARHGEF12, PNISR, SEC13, THBS3, MCTP2, ID2, BCL3, VPS26B, MMP9, MLH1, CUX1, ROM1, DRC11, SLC66A2, CRLF3, APTX, RNASE4, IFITM3, KRT23, CORO1A, ATP10D, HLA-DOB, PRKCD, SNRNP70, AMPD1, RELL2, STAB2, ARAP3, CFAP45, POLRMT, C1GALT1, POLE2, CLDND1, RRAD, TMEM177, EXOC1, GGH, CPD, NINJ1, PMS1, ZNF480, USP28, SNRK, DAPL1, CCR9, CEACAM19, SMPD1, COA3, ANAPC11, CYFIP1, PGAP6, PNO1, SEH1L, CSE1L, GUCA1B, UNC119B, SMARCA5, EMP3, TPMT, ATM, TFDP2, CCDC93, EVL, DNAJB4, ARSJ, COPE, PRUNE1, PDCD1, COIL, ACTL6A, NFE2L1, MXD4, LYRM7, TRIB2, LGI2, CENPE, FCRLA, FZD6, UBE2E3, RUNX2, SLC4A2, CCDC124, MPP2, ZNF141, AREL1, IDH3G, ADGRG5, FBXO30, TEP1, CEL, PHACTR2, KLHL5, MUC3A, EBI3, NAMPT, SCEL, NCBP1, TCTN2, POLR2L, CAND1, TSPAN32, SLC35E3, CKAP2, BLK, SP100, P4HA1, ATG10, SIPA1L2, CDC37, MAFK, SASS6, XPO7, EXOSC10, TMEM140, QRSL1, RETREG1, TNFSF9, DNAJB1, HMBS, SPN, MYC, SH3GL1, HADH, ZFAND5, PCM1, BSG, DOCK5, B4GALT5, MORN2, UCP3, ZNF622, CCNF, FOS, HAS1, STX2, SYK, IRF7, MRPL40, SLC5A3, HDAC11, EI24, PAFAH2, HYAL4, CD44, CYTIP, ACP6, RAB1A, PPP1R27, TMEM131, SANBR, VNN2, DCXR, EPB41L3, CASKIN1, CDC42EP2, F9, OTULINL, DDB2, DNASE1, FHIP2A, CUEDC1, SOD2, DNAJC10, EXTL3, POLR1A, ABCG2, S100B, METTL22, RARS2, HLA-E, SMAD7, CACNA2D2, TRAPPC1, NRL, LPCAT3, PLAC8, HPS1, SAA1, FUS, SLC16A6, PUS3, IRAK1, PTGES2, LRIF1, FCHSD1, NEFH, ZYG11B, DIAPH1, ITPR3, RAPGEF3, BAIAP3, ISG20, DCAF10, MEGF11, DBP, DOCK11, UCHL5, SESN1, AASS, TMEM63A, ALDH3A2, ERP44, MTX3, APPL2, SDCBP2, ING4, MAD2L1BP, MX1, SEMA4C, CCT6B, AFP, NAPB, SLC25A25, REPIN1, CD86, IGF2R, RNPEPL1, MAF, FGB, ARL6, ENTPD1, ARL2BP, GPR183, PDE8A, ANXA7, DISP1, HS3ST3B1, NUCB2, PMVK, RBM7, NEUROD6, PARP14, DDAH1, FANCI, PPME1, C6orf120, MYL4, MAP3K1, MYO1D, ADGRG3

Column: cir-22-0040_supplementary_tables_s1-s7_suppst1-7.xlsx-Supplementary_Table_S3-Unnamed_92
Caption: Click here for additional data file
Genes (516): TCF20, CYTIP, ATG101, NDUFA6, UQCRQ, PLK4, NUDT5, FMO5, CACNG5, TRAPPC2, GPR82, ST13, PHF21A, FYN, DFFB, MYO7A, FES, CDIPT, HAGHL, DAB2IP, CLCN5, SLAMF1, MTMR10, DDC, TUBA1A, PPP1R3F, KIF9, EDEM1, FBXO22, ICAM2, ALCAM, RASA2, RREB1, TMEM266, TP53TG5, LRRC58, SIT1, PCYT1A, CHRM4, AIRIM, PLXNA3, APOF, PDE1A, TIFAB, PADI2, KCTD20, CLIP4, DPF2, PPP2R5C, KGD4, NFIL3, GNA15, ITGAV, NOTCH1, FOXO1, CEP43, GPR152, TMEM63A, SLC35F3, CATSPERD, RGS12, RUVBL2, NAP1L2, POU2F3, SLC43A3, SH3BP5, CRAT, AHR, CNP, RGCC, ITGB1, SMARCA1, PHF1, LGALS14, CEBPB, SRSF10, RCAN1, AQP2, ADAMDEC1, EDN1, NCK2, NFYA, LRRC59, ARHGEF11, DRG1, MKI67, IFI6, STX16, CPNE2, SCPEP1, CDS1, JADE3, UNC119, CD300A, AMMECR1, LEF1, PTTG1IP, PXYLP1, TTC3, GFM1, FBXW8, SRSF11, DHX15, AGAP1, HOXA4, SH3BGRL2, TBL2, ST3GAL6, CDR2L, ST3GAL2, NAA15, IL19, SERAC1, SMAD4, HLA-DOA, NDFIP2, VDAC3, ODR4, ZNF213, H1-4, SIMC1, DENND1A, IL12RB1, TMEM160, P2RX1, MRPS6, PROP1, CPNE8, P2RX7, IL21, EHD3, USP2, RAP1GAP2, MLPH, CISH, STIM1, MLNR, PIMREG, RUNX2, CAMK2G, IL36R, DPY19L3, ATG4B, HMGB2, GRN, FOXL1, KIAA0040, PSME4, WDR6, IL13RA1, STARD3NL, SLC39A14, PLEKHA1, VPS50, TMEM205, GIMAP7, EVX2, ATAD5, MMP28, TIMM8B, ADK, ATP5PO, NELFE, ADGRB2, KPTN, TMEM230, TTYH3, GDNF, CISD1, NRP2, SEPTIN4, LIG1, PCSK7, NUDT6, EGLN3, TTC28, CD9, HAUS3, SLC22A13, MN1, ZDHHC4, PIGP, PIGF, ZNF653, BTG1, TMEM45B, GART, AVEN, HLX, NFE2L1, CD63, ENDOD1, ERCC5, TP53BP1, SPART, POLR2F, ARHGAP35, CXCL3, IMMP2L, DUSP14, GAD1, HPSE, TUBB4B, PELI1, RALGAPA1, TPRG1L, SLC35E2B, SLAMF9, PNLIP, PDCD6, ZW10, GLUL, COPS5, CCNB1IP1, CYB5R3, MTX1, TMEM263, PPRC1, SUN3, ELOVL6, BSPRY, NUCKS1, PLAAT3, HSH2D, WDR41, GRB7, FAF1, PSMD11, TPR, CASS4, SCML1, BRD1, SLC31A2, CEP83, RHOA, HMGCR, DDX4, ZFAND5, ETS2, PDIA5, PYDC1, MRPL57, FAM81A, CIDEB, H2BW2, ZBTB25, NPL, TCF7L1, MBTD1, EFCAB7, TROAP, IDH2, CRCP, ADRA2C, TRIM21, EI24, PRMT2IP, SLC5A6, FILIP1L, VAMP1, UBALD1, NFE2L3, CCL21, PSEN2, SEMA4C, S100A1, LMAN2, NOPCHAP1, GPRIN3, PLEKHB2, LIME1, TAF13, SCNN1G, YARS1, NAA16, MTBP, DLL1, HCN4, VAMP8, ZNF512B, ABCD4, TNC, REX1BD, LRP12, LGALS3, CPPED1, CREBL2, ACO2, OSGIN1, QSOX1, WDR1, PAIP2, CCNY, BARX2, SIAH2, MOGS, GPD2, SGK3, RTN1, TLR6, AGPAT3, RIPK2, AP3M1, LGALS8, COTL1, GIMAP5, HEXD, RGS7, BCL2L14, RAB20, ADRB3, TOP2A, TUBGCP4, RHOBTB3, STAB1, SLF1, MPI, RB1, SLAMF7, NCOA7, UBE4B, PHOSPHO1, C15orf40, SCN10A, VPS13B, ABHD13, CLEC10A, USP11, IRAG2, PRRG4, GALM, CANX, CASP14, SERPINB8, PIM1, ISG20, CCDC28B, H2AZ1, MAP3K5, SLC6A13, KCNJ2, MRPL15, CARHSP1, GATM, CEP164, SLC9A4, CYP4F3, NOLC1, CCDC93, BCL11B, NDP, KLF3, TNFRSF25, MMUT, NRBF2, PLXNA2, BCAP29, UBD, TP53RK, WBP1, LYAR, NPC2, NAXE, TCF21, LDLRAP1, HILPDA, EXOC4, SRC, TACC3, UTP3, SRM, DMBT1, RNF141, CERS6, HERC1, MIDEAS, TGFBI, TMEM243, ALOX5AP, POP1, DCTN6, SLC2A1, METRNL, MECP2, TRNT1, PSPH, TNFRSF9, CLDN2, SAP30, RRP9, NDUFAF5, IL7R, CNR2, EPAS1, IER3, RPA3, SCNN1B, PCNX1, XYLT2, SLC25A14, GTPBP1, OGFRL1, TCERG1, MYSM1, MAML2, PODXL, SRPX, RNF144B, ASCL3, TIPARP, POU2AF1, IGBP1, ZNHIT2, EXOSC10, ZDHHC21, TRADD, CTU2, SCARB2, VKORC1, RPL9, BMP5, VPS9D1, CCSAP, GTPBP2, NAALAD2, MNS1, SLC12A7, RPS25, FN1, EFCC1, LTA, DDX51, XRCC1, CDKN2C, LHFPL2, CHEK1, ZNF398, ALG5, HAX1, IL4, WDR76, COX18, USP10, ESYT2, TEFM, HSCB, RASGEF1B, JUNB, RIMS1, PAQR3, UXS1, RAD23A, SLC25A37, ING3, PFN2, ALDH7A1, SLC10A3, KLF17, RAB27A, AURKA, PLLP, DDX1, MSRB1, COQ7, MYLIP, SLC7A7, SWAP70, GABARAPL2, UQCRC2, UBE2E3, EVL, NIP7, CMTR1, LRFN5, FRMD4A, STXBP5, REG1B, AIFM1, GUCA1B, ARCN1, FZD4, ELN, TRMT9B, RAMP1, CNOT9, CHCHD4, IFIH1, PLXDC2, LMF1, PARP14, ASB16, SDHC, WNT9B, RNF125, NELFCD, LY6E, APOD, AFF3, PYCR1, CCDC83, TSR2, ARHGAP11A, CCL5, GNLY, NDUFAF4, N4BP3, ST3GAL1, RNF167, RIN2, POMT2, POLR2D, IQSEC1, GPX3, NUCB1, GDPD5, PRKCA

Column: cir-22-0040_supplementary_tables_s1-s7_suppst1-7.xlsx-Supplementary_Table_S3-Unnamed_93
Caption: Click here for additional data file
Genes (513): TANGO2, SOX11, ZUP1, NSMAF, PARD6B, PRKCZ, BRIP1, THRA, LARP7, VASP, DCAF1, ZNF347, MRPS7, UGCG, ZHX2, ZW10, BUD23, FKBP11, TBX19, IGF2BP3, TRAK1, CD28, PLA2G12A, SLC31A1, MX1, CGA, MAP1LC3B, ANGPTL2, IL15, CYTIP, TET2, IL4R, DUSP19, DOCK7, BPHL, TMEM9B, FGF17, FCGBP, MDP1, JAG2, PDHA1, KLRC1, CTSV, SHANK3, TMEM64, CDCA8, ANKRD40, WDR4, ADPRM, THBS2, ORM1, TMEM158, VAMP4, SLPI, KMT2E, CCAR1, KIZ, HLA-DQA1, ITGB7, MRPL4, TPSG1, THUMPD2, ENTPD4, TTC39B, SQOR, HFE, MTAP, NDUFS6, ARNT, BRDT, PSMB8, RASGRP1, FOXP1, SVIL, TFAP2B, FBXL12, NOTCH1, TYROBP, GSTM5, STRN4, ATP6V0B, MCEE, UBE2E3, ATP1A1, NR1D2, NMU, MKI67, GHRL, LGMN, FAU, TRIP12, PXT1, PBX1, ZNF524, SAR1A, CLIC4, TRIP10, CDC14A, BORCS7, NRP1, PRMT2, ARHGAP6, CD34, ATP10A, CYLD, SLC22A17, EIF1B, LHFPL6, DYNLRB1, RBM4, ZXDC, SACK1G, UPRT, RBMS3, S1PR4, GRM5, NUCB1, FURIN, NOP2, C1orf54, KHDC4, COX7C, DGCR8, CINP, ATP8B2, DTWD1, MAGED2, GP9, ADD1, CLIC1, NCOA2, PNISR, LRRN3, CCK, RRAGA, WDR13, TRAF3, SPRYD4, ERCC6L2, NFAT5, FHL2, BCL2L1, SLCO3A1, EIF4G3, CTDP1, PIM2, TNIP1, DGKE, F5, PIK3R1, DMWD, VPREB3, MARCO, RPS3A, D2HGDH, RFLNB, CLTRN, TIPE2, ALAS1, NRAS, TMEM150A, AKT2, TECR, ST14, NAA40, RILPL2, ALOXE3, DRAM2, ZNF217, ZNF614, GUSB, WNT2B, F3, ZCCHC24, TOX4, RAB2B, KLHL3, FRA10AC1, IGBP1, TRMT13, SERPINB1, TM4SF18, STT3B, TBC1D20, ACTB, GRIA3, GPI, NLRC5, CEP55, CSTPP1, UBE3D, PPT2, PSAP, SOX4, KIF5A, AKAP6, MTMR11, HSPD1, AURKB, EXOC3, SDCBP2, PRKCG, CYB5A, FARP2, RPL24, HS6ST3, ZFP36, PACC1, CHRM4, HPS5, TEDDM1, PSMB10, SCARF1, EPHA4, SERPINE1, HNRNPAB, FLACC1, PARP1, KIF13A, CCDC33, GRIK1, KLHL24, LHFPL2, EMP3, ILKAP, CLK4, PDIA2, DEK, MIB2, FHIP2A, MTURN, CLEC4A, SPDEF, CD27, DENND2D, FCRL5, KMT2C, CUX1, TINF2, LTBP3, HNRNPC, SRXN1, CDK2AP2, WDR74, PBX3, HIP1R, ADI1, DCXR, GNMT, AFG2B, PDCD1, SMDT1, LGALS9, NF2, YIPF5, ST13, UBE2S, ARHGAP17, SAMSN1, PSMD11, DNTT, RGS12, MED27, DNAJC7, RGS19, F2R, ENPP1, ZDHHC14, CPNE1, EMC8, TNFAIP1, KLHDC3, PSMD3, PRXL2A, PLK2, STAM, TRAF5, HMCES, CHD7, ODC1, ATP8B4, PTPN13, TMEM143, PPRC1, PHYH, RHBDL3, BCL2L11, DAZ2, CD38, FRAT2, SOAT1, HPCAL4, ZRANB3, NREP, CD81, DTX4, PLSCR1, DGKA, TF, TMEM178A, TAF4B, EZH2, KLF3, SGTA, CDIP1, RERE, RASGEF1B, GEM, TFAP4, CDC73, SEC23A, EIF4E3, TUBG2, ANLN, TOMM70, ATP12A, KCMF1, NDUFS5, EXOSC7, DAPL1, ANKRD50, MEX3B, HIF3A, VPS37B, IQGAP1, ZFYVE27, GALM, ITPKB, SAR1B, CRTC1, RIT1, MRPS18A, TESK1, AKIRIN1, TRAPPC12, C6orf89, TCF4, JARID2, TLR1, TTC3, MYORG, CFB, KNCN, SPSB2, YY1, RUFY3, ANKRD52, SYT7, CYB5R2, ITK, CTSC, NDUFS4, ARFRP1, FGR, ADAM8, HILPDA, PAGR1, ING4, GP6, STRAP, MRPL27, CASQ1, ESPL1, CA6, NXN, ESRP2, COX6A2, ANO6, ECHS1, SEC13, RAB43, RABAC1, POLR3E, MKNK2, COMMD5, CIAPIN1, ZC3HAV1L, WBP4, WDR46, UTP3, NDUFA5, IL10RA, YRDC, PGLYRP1, ENDOU, PCBP4, CRELD1, ASL, DIRAS1, PMEPA1, CSF2, LIME1, PRCC, PPFIBP2, COMT, ABTB1, PJA1, ATP5MG, MIS18BP1, GABRA4, H3-5, QTRT2, NKX6-1, ISYNA1, LPIN1, PTGS1, ABLIM3, PID1, SNAPC4, MYO7A, RPS15A, EDDM3A, TMSB10, FH, MCM2, TRNT1, YEATS4, PTPN11, CCNB2, PLXDC2, BCKDHB, ARHGAP32, CCDC34, PMS1, GLDN, MARCKSL1, TTLL4, MR1, SLC5A7, KPNA2, CALCOCO1, ADSS2, SMOX, GTF2F2, TIMELESS, FBXO5, FBXO45, CFAP410, CYP4V2, ZC3H11A, CENPF, DNAL1, TUBB4B, MAD2L2, SELL, SENP3, CCDC54, IRF2BP1, NEUROG1, BCL2L2, TAPBP, AGBL2, MSRB3, ENTR1, SH3BP5, CYB5B, BCR, GYPA, ZNF383, CMAS, DSE, SHROOM1, PARP14, SLC39A11, ST3GAL1, NPPA, RNF130, AHCTF1, INCENP, SMYD5, IL6, GALR1, ALCAM, PSMC1, KCNT1, CBX6, C9orf85, PDLIM1, IFIT1B, PHF3, MSANTD2, PRF1, ASF1B, WSB2, PNPLA8, ADA, ABCG2, TP53INP1, AQP9, HMG20B, MRPL10, CASP7, AP5S1, GOLGA7B, SEMA7A, MATN4, F2RL3, UBE2QL1, CD101, AP1AR, PARPBP, CCL5, EME1, B9D1, ARHGAP11A, SPRYD7, ESCO2, LPAR6, ARHGEF3, ZBTB1, RTL8C, SEMA4F, RCL1
